Paper: PMC9385599
Gene lists read by software from the paper's tables and supplementary files (Rummagene). Names were converted to human gene symbols, whatever the organism studied; row order is not kept.

Column: CAM4-11-3168-s001.docx-1-Characteristics
Caption: cases and 73 HPV‐positive cases, with 1 case of unlabeled HPV status. Table Figure **S1**  Figure S1 Figure S2 Figure S3 Table S1 Table S2 Table S3  Click here for additional data file
Genes (38): ACACB SCLY PLA2G2D POLD1 MAN1C1 ADA KYNU ASNS ADH7 MINPP1 SQLE DNMT1 PYGL ACSM3 DHCR7 FUCA2 PLOD2 COX6B2 GATM SMS GLA PTDSS1 PDE6G HPRT1 AMY2B ACAT1 HS3ST1 POLE ALG3 PIP5K1B EXT2 MTHFD2 CHDH POLE2 CYP2D6 P4HA1 CYP27B1 TXNRD1

Column: CAM4-11-3168-s001.docx-2-Name
Caption: cases and 73 HPV‐positive cases, with 1 case of unlabeled HPV status. Table Figure **S1**  Figure S1 Figure S2 Figure S3 Table S1 Table S2 Table S3  Click here for additional data file
Genes (10): MTHFD2 POLE ADA DNMT1 POLE2 HPRT1 PDE6G MCM4 EZH2 RB1
